Paper: PMC6100784
Source: Rummagene, which extracts columns of genes from supplementary tables. Genes are given as human symbols even where the study used another organism, and not in the table's order.

Column: v1.xml-Table_3-Seed1_CYP2C9
Genes (10): CYP1A2 CYP2A6 CYP2B6 CYP2C19 CYP2C8 CYP2C9 CYP2D6 CYP3A4 CYP3A5 GGCX

Column: v1.xml-Table_3-Seed2_CYP2D6
Genes (9): CYP1A1 CYP1A2 CYP2B6 CYP2C19 CYP2C8 CYP2C9 CYP2D6 CYP3A4 CYP3A5

Column: v1.xml-Table_3-Seed3_VKORC1
Genes (10): CYP1A2 CYP2A6 CYP2B6 CYP2C18 CYP2C19 CYP2C8 CYP2D6 CYP2E1 CYP3A4 VKORC1

Column: v1.xml-Table_3-Seed4_BRCA1
Genes (9): BCCIP BRCA1 BRCA2 BRIP1 CHEK2 FANCD2 PALB2 RAD51 TP53

Column: v1.xml-Table_3-Seed5_EGFR
Genes (10): BRAF EGFR HRAS KRAS MAP2K1 NRAS PIK3CA PTPN11 RAF1 SOS1
